Gene lists read by software from the paper's tables and supplementary files (Rummagene). Names were converted to human gene symbols, whatever the organism studied; row order is not kept.

Genes (9): CYSLTR2, KIT, NRAS, GNAQ, NF1, GNA11, RAC1, BRAF, PDGFRA
Column: mmc1.docx-0-Gene

Paper: PMC12741292
